Paper: PMC12001499
Gene lists read by software from the paper's tables and supplementary files (Rummagene). Names were converted to human gene symbols, whatever the organism studied; row order is not kept.

Column: 13018_2025_Article_5784.nxml-Table_1-Genes
Genes (5): MKX, TNC, SCX, FMOD, GAPDH
